Paper: PMC12772502 (part 1 of 3)
Gene lists read by software from the paper's tables and supplementary files (Rummagene). Names were converted to human gene symbols, whatever the organism studied; row order is not kept.

Column: jcb_202507084_tables1.xlsx-Rab1A_QL_vs_SN-Gene_Name; jcb_202507084_tables1.xlsx-Fig_1B_Rab1A-Gene_Name
Genes (1529): AAAS, AAK1, AAMDC, AARS1, AASDHPPT, AATF, ABCD1, ABCD3, ABCF1, ABCF2, ABCF3, ABHD12, ABLIM1, ABR, ABT1, ACACA, ACACB, ACAP2, ACBD3, ACBD5, ACSL1, ACSL3, ACSL4, ACTB, ACTN4, ACTR2, ADD1, ADD3, AFDN, AFG3L2, AGAP1, AGFG1, AGK, AGPAT2, AGTPBP1, AHCY, AHCYL2, AHNAK, AHNAK2, AIF1L, AIFM1, AKAP1, AKAP10, AKAP12, AKAP17A, ALDH3A2, ALG13, ANK3, ANKHD1, ANKLE2, ANKMY2, ANKRD11, ANKRD17, ANKRD26, ANKS1A, ANXA1, ANXA2, AP2B1, AP2S1, AP3B1, AP3D1, AP3S1, APBB1, APOL2, APOO, APOOL, ARAF, ARCN1, ARF3, ARF5, ARF6, ARFGAP1, ARFGAP2, ARFGAP3, ARFGEF2, ARFIP1, ARGLU1, ARHGAP1, ARHGAP10, ARHGAP21, ARHGAP29, ARHGDIA, ARHGEF40, ARL1, ARL10, ARL13B, ARL2, ARL3, ARL6IP4, ARMC10, ARMCX1, ARMCX2, ARMCX3, ARPIN, ARRB2, ASCC3, ASF1A, ASNS, ASPM, ATAD3A, ATAD3B, ATG2B, ATG3, ATP2A2, ATP5F1A, ATP5F1B, ATP5F1C, ATP6AP2, ATP6V1H, ATPAF1, ATXN2L, AUP1, AURKAIP1, AVL9, B3GALT6, BAG2, BAG3, BAG5, BAIAP2, BAIAP2L1, BASP1, BAX, BBX, BCAP31, BCL2L11, BCL2L13, BCR, BECN1, BICD1, BICD2, BLTP3A, BLTP3B, BMP2K, BMS1, BNIP3, BNIP3L, BOP1, BPNT1, BRAP, BRD9, BSG, BTF3, BUB1B, BUB3, C11orf98, C17orf75, C19orf53, C1orf198, C1orf35, C2CD2L, C2CD4C, C2CD5, C9orf72, CAAP1, CABIN1, CACTIN, CACYBP, CALCOCO1, CALD1, CALR, CAMSAP1, CANX, CAPRIN1, CAPZB, CARMIL1, CAST, CBL, CBX3, CC2D1A, CCDC124, CCDC25, CCDC43, CCDC47, CCDC50, CCDC59, CCDC85C, CCDC88A, CCT2, CCT3, CCT4, CCT5, CCT6A, CCT7, CCT8, CD2AP, CD2BP2, CD44, CDC25C, CDC42, CDC6, CDCA3, CDK1, CDK12, CDK5, CDKAL1, CDV3, CEND1, CEP170, CEP250, CEP55, CEP78, CEP85, CEP89, CFL1, CGGBP1, CHD1, CHD4, CHD6, CHM, CHML, CHMP2B, CHMP4B, CHMP7, CHORDC1, CIAPIN1, CIP2A, CISD1, CISD2, CKAP2, CKAP4, CKAP5, CKB, CLASP1, CLASP2, CLEC16A, CLIC1, CLINT1, CLPB, CLPTM1L, CLSPN, CLTC, CNBP, CNDP2, CNN2, CNN3, CNOT1, CNOT12, CNP, COG1, COG2, COG3, COG4, COPA, COPB1, COPB2, COPG1, COPG2, COPZ1, CORO1B, CORO1C, CPLANE1, CPNE3, CPSF3, CPSF6, CPT1A, CRIPT, CRK, CRKL, CRYBG3, CSDE1, CSE1L, CSNK1E, CSNK1G1, CSNK2A2, CSRP1, CSTA, CSTPP1, CT45A6, CTNND1, CTPS1, CTR9, CTTN, CUL3, CUX1, CWC25, CWF19L2, CYB5B, CYB5R1, CYB5R3, CYFIP1, CYLD, DAB2IP, DAXX, DBN1, DBNL, DCD, DCTN1, DDRGK1, DDX10, DDX17, DDX18, DDX24, DDX27, DDX3X, DDX41, DDX42, DDX46, DDX47, DDX5, DDX52, DDX54, DDX56, DDX6, DDX60, DEK, DENND1A, DEPDC1B, DGKE, DHCR7, DHRS7, DHRS7B, DHX15, DHX16, DIP2B, DIS3, DNAJA1, DNAJA2, DNAJB1, DNAJB12, DNAJB6, DNAJC1, DNAJC14, DNAJC16, DNAJC21, DNAJC25, DNAJC7, DNAJC9, DNM1L, DOCK7, DPYSL2, DPYSL3, DPYSL4, DSG1, DSP, DST, DSTN, DVL1, DVL2, DVL3, DYNC1I2, DYNC2I1, DYNC2I2, EBNA1BP2, ECPAS, EDC3, EDF1, EEF1A1, EEF1B2, EEF1D, EEF1G, EEF2, EEFSEC, EFHD2, EGLN1, EHBP1, EHD1, EHD4, EIF1AX, EIF2AK3, EIF2S1, EIF2S2, EIF2S3, EIF3A, EIF3B, EIF3CL, EIF3G, EIF3I, EIF4A1, EIF4B, EIF4ENIF1, EIF4G1, EIF4G2, EIF4H, EIF5, EIF5A, EIF5B, ELOA, ELOB, ELP1, ELP4, EMD, ENO1, ENSA, EPB41, EPB41L2, EPB41L3, EPB41L4B, EPB41L5, EPHA2, EPN1, EPN2, EPPK1, EPRS1, EPS15, EPS15L1, ERAL1, ERC1, ERC2, ERCC4, ERCC6, ERICH5, ESF1, ESYT1, ESYT2, ETF1, ETFA, EVI5, EWSR1, EXD2, EXOC1, EXOC3, EXOC4, EXOC5, EZR, FAF2, FAM111A, FAM111B, FAM114A2, FAM13B, FAM161A, FAM177A1, FAM76B, FAM91A1, FANCI, FAR1, FAR2, FARP1, FARSA, FASN, FBL, FBXO4, FEM1B, FEN1, FERMT2, FHIP2A, FHL1, FHOD1, FIS1, FKBP3, FKBP4, FKBP8, FLG2, FLNA, FLNB, FLNC, FMNL3, FNBP4, FRG1, FRMD6, FSAF1, FSCN1, FTSJ3, FUNDC2, G3BP1, GADD45GIP1, GANAB, GAPDH, GAPVD1, GARRE1, GBF1, GCC1, GCC2, GCFC2, GCN1, GDAP1, GDI2, GGCT, GIGYF2, GIPC1, GMPS, GNAS, GNB1, GNL2, GNL3, GNL3L, GOLGA2, GOLGA3, GOLGA4, GOLGA5, GOLGB1, GOLPH3, GORASP2, GOSR1, GPAM, GPAT3, GPAT4, GPATCH2L, GPATCH4, GPATCH8, GPHN, GPHRB, GPN1, GPRASP2, GPSM1, GPX4, GPX8, GRIPAP1, GRK2, GSDME, GSPT1, GSTO1, GTF2H1, GTF2H2, GTF3C1, GTPBP4, GTPBP6, GULP1, H1-0, H1-10, H1-2, H1-3, H1-4, H1-6, H2BC11, H2BC12, HACD3, HADHA, HADHB, HAUS2, HAUS4, HAUS5, HAUS6, HAUS8, HBS1L, HCFC1, HDAC2, HDDC2, HDLBP, HELLS, HGS, HK1, HK2, HLCS, HLTF, HM13, HMGN1, HMGN2, HMMR, HMOX2, HNRNPA1, HNRNPA2B1, HNRNPA3, HNRNPC, HNRNPD, HNRNPH1, HNRNPK, HNRNPM, HNRNPU, HPRT1, HRNR, HSD17B12, HSD17B4, HSDL1, HSP90AA1, HSP90AB1, HSP90B1, HSPA1B, HSPA4, HSPA4L, HSPA5, HSPA8, HSPA9, HSPB1, HSPD1, HSPE1, HSPH1, IARS2, IDH1, IDH3B, IFIT5, IFT74, IGBP1, IGF2BP2, IGF2R, IK, ILF3, IMMT, IMPDH2, INPP5B, INPP5F, INPP5K, IPO5, IPO7, IQCB1, IRAK1, IST1, ITGB1, ITPR2, ITSN2, JAK1, JPH1, JPT1, JPT2, JUP, KARS1, KDM5A, KEAP1, KHDRBS1, KHSRP, KIF16B, KIF18A, KIF3A, KIF5B, KIF7, KLC1, KLC2, KNOP1, KNTC1, KPNA2, KPNA3, KRT13, KRT14, KRT16, KRT17, KRT18, KRT19, KRT4, KRT5, KRT77, KRT78, KRT8, KTN1, LANCL2, LARP1, LARP4, LARS1, LAS1L, LASP1, LATS1, LBR, LCN1, LDHA, LDHB, LETM1, LIMD1, LIMS1, LLGL1, LMAN1, LMNA, LMNB1, LONP2, LPCAT1, LRBA, LRPAP1, LRPPRC, LRRC40, LRRC47, LRRC57, LRRC59, LRRFIP1, LSG1, LTV1, LUC7L2, LUC7L3, LUZP1, LYAR, LYPLA2, LZIC, LZTFL1, MACF1, MACO1, MAD2L1, MAGED2, MAOA, MAP1B, MAP4, MAP4K3, MAP4K4, MAP7D3, MARCHF5, MARCKS, MARCKSL1, MAT2A, MAVS, MAZ, MB21D2, MBOAT7, MCAM, MCCC1, MCCC2, MCL1, MCM3, MCTP2, MDH2, MDN1, MEAK7, MED1, MED19, MED23, MED26, MFF, MFN2, MICAL3, MICALL1, MICU1, MICU2, MIEF1, MIEF2, MIGA1, MLX, MOB1B, MOB3A, MON2, MPG, MPP1, MPRIP, MRE11, MRPL12, MRPL20, MRPL34, MRPS12, MRTFB, MSN, MSTO1, MTARC1, MTARC2, MTDH, MTFR1, MTFR1L, MTFR2, MTHFD2, MTMR1, MTMR6, MTNAP1, MTPAP, MTR, MTX2, MTX3, MUL1, MXRA7, MYBBP1A, MYH10, MYH9, MYL12B, MYL6, MYO10, MYO1E, MYO5A, MYO6, MYO9A, MYO9B, NAA50, NACA, NAP1L1, NAP1L4, NASP, NAT10, NBN, NBR1, NCAPG, NCAPH, NCK1, NCOR1, NDC1, NDE1, NDRG1, NDUFA8, NDUFAF2, NEK4, NELFCD, NELFE, NF1, NF2, NFXL1, NHERF2, NHP2, NIBAN2, NIFK, NKAP, NKAPD1, NKIRAS2, NKTR, NME1, NME2, NOA1, NOB1, NOL10, NOL7, NOLC1, NOM1, NONO, NOP16, NOP53, NOP56, NOP58, NOP9, NOPCHAP1, NOSIP, NPEPPS, NPHP4, NPLOC4, NPM1, NR3C1, NRBF2, NRDE2, NSA2, NSDHL, NSFL1C, NSRP1, NT5C3A, NTPCR, NUAK1, NUCB2, NUCLEOLIN, NUDC, NUFIP1, NUFIP2, NUMB, NUMBL, NUP133, NUP155, NUP214, NUP88, NUP98, NUSAP1, OCIAD1, OCIAD2, OCLN, OCRL, ODF2, OGT, OPTN, OSBPL3, OSBPL6, OSBPL8, OXR1, P4HB, PA2G4, PABPC1, PABPC4, PACSIN3, PAICS, PAIP1, PAK2, PAK4, PALD1, PALLD, PAM16, PARD3, PARP1, PC, PCBP1, PCBP2, PCCA, PCDH9, PCMT1, PCNP, PDAP1, PDCD4, PDCD5, PDCD6IP, PDCL, PDCL3, PDIA3, PDIA4, PDIA6, PDK3, PDLIM1, PDLIM3, PDLIM4, PDLIM5, PDLIM7, PDS5A, PDXDC1, PEA15, PEBP1, PES1, PEX1, PEX11B, PEX13, PEX14, PEX16, PEX19, PEX3, PEX5, PFKM, PFKP, PFN1, PGAM1, PGAM5, PGBD3, PGK1, PGRMC2, PGS1, PHACTR4, PHB1, PHB2, PHF2, PHF6, PHF8, PHGDH, PHLDB2, PHTF1, PI4KA, PICALM, PIH1D1, PIK3C2A, PIK3C3, PIK3R4, PIP4K2B, PIP4K2C, PIP5K1A, PKM, PKN2, PLCB1, PLCD3, PLEC, PLEKHA1, PLEKHF2, PLIN3, PLS3, PNPLA6, POLD3, POLR1E, POLR1F, POLR1G, POLR2A, POLR2B, POLR2H, PPA1, PPFIA1, PPIB, PPIG, PPM1G, PPME1, PPP1CB, PPP1R37, PPP2R1A, PPP2R2A, PPP2R5D, PPP6R3, PRC1, PRDM10, PRDX2, PRDX3, PRDX4, PRDX5, PRDX6, PREB, PRIM2, PRKAA1, PRKAB1, PRKAR2A, PRKCD, PRKDC, PRMT1, PRMT7, PRP4K, PRPF38B, PRPF40A, PRR11, PRRC2A, PRRC2C, PRSS3, PRUNE1, PRXL2A, PSMA1, PSMA5, PSMC2, PSMC3, PSMC5, PSMD1, PSMD12, PSMD2, PSMD3, PSMD4, PTBP1, PTK2, PTMA, PTMS, PTPN1, PTPN11, PTPN13, PTPN14, PTPN3, PUF60, PUS1, PYGB, RAB10, RAB11B, RAB11FIP1, RAB11FIP2, RAB11FIP5, RAB13, RAB14, RAB18, RAB1A, RAB1B, RAB21, RAB23, RAB27A, RAB29, RAB2B, RAB33B, RAB34, RAB35, RAB36, RAB3GAP1, RAB3GAP2, RAB5C, RAB6A, RAB6B, RAB7A, RAB8A, RABEP1, RABGAP1, RABGAP1L, RABGEF1, RABL3, RABL6, RACK1, RAD23B, RAD50, RAI14, RALBP1, RALGAPA1, RAN, RANBP1, RANBP3, RANBP6, RANGAP1, RAP1GDS1, RARS1, RASAL2, RASSF2, RASSF8, RBBP4, RBBP6, RBFA, RBM25, RBM26, RBM39, RBMX2, RCC2, RCN1, RDH14, RDX, REEP5, REPS1, RETREG1, RETSAT, REXO4, RFC1, RHEB, RHOT1, RHOT2, RIC8A, RICTOR, RIMS4, RIOK1, RIPK2, RMDN3, RNASEL, RNF114, RNF213, ROCK2, RP9, RPAP2, RPAP3, RPGR, RPL10, RPL10A, RPL11, RPL12, RPL13, RPL13A, RPL14, RPL17, RPL18, RPL19, RPL21, RPL22, RPL23, RPL23A, RPL24, RPL27, RPL27A, RPL28, RPL29, RPL3, RPL31, RPL32, RPL34, RPL35, RPL35A, RPL36, RPL36A, RPL36AL, RPL37, RPL37A, RPL38, RPL4, RPL5, RPL6, RPL7, RPL7A, RPL8, RPLP0, RPLP2, RPN1, RPN2, RPS10, RPS11, RPS12, RPS13, RPS14, RPS15A, RPS16, RPS17, RPS18, RPS19BP1, RPS2, RPS20, RPS21, RPS23, RPS24, RPS25, RPS26, RPS27, RPS27L, RPS28, RPS29, RPS3, RPS3A, RPS4X, RPS5, RPS6, RPS6KA1, RPS6KA3, RPS7, RPS8, RPS9, RPSA2, RRBP1, RRM2, RRP1, RRP12, RRP1B, RSBN1, RSBN1L, RTF2, RTN3, RTN4, RUFY1, RUFY2, RUVBL1, RUVBL2, S100A10, S100A11, S100A7, S100A8, S100A9, SAMHD1, SAP30BP, SAR1A, SAR1B, SARS1, SART1, SBF1, SCAF1, SCARF2, SCD, SCD5, SCYL1, SCYL2, SDAD1, SDCBP, SEC16A, SEC22B, SEC61B, SEC62, SEC63, SEPTIN9, SERBP1, SERPINH1, SET, SF1, SF3A1, SF3B1, SF3B2, SF3B6, SFPQ, SFSWAP, SGO2, SGPL1, SGSM3, SGTA, SH2D4A, SH3BP4, SH3GL1, SH3GLB2, SH3KBP1, SH3PXD2B, SHTN1, SIRT2, SKA3, SLAIN2, SLC12A2, SLC1A5, SLC25A1, SLC25A11, SLC25A19, SLC25A22, SLC25A3, SLC25A46, SLC25A5, SLC27A4, SLC30A6, SLC30A9, SLC33A1, SLC38A1, SLC3A2, SLC4A7, SLC6A15, SLC6A8, SLFN11, SLIT2, SLK, SLU7, SMAD3, SMAP1, SMAP2, SMC1A, SMC4, SMCR8, SMG7, SMIM12, SMNDC1, SNAP23, SNAP29, SNAP47, SNCA, SND1, SNRNP200, SNRPD2, SNRPD3, SNRPE, SNW1, SNX1, SNX2, SNX29, SNX3, SNX33, SNX4, SNX5, SNX6, SNX9, SON, SP110, SPAG1, SPAG9, SPART, SPDL1, SPECC1, SPICE1, SPIRE1, SPOUT1, SPTAN1, SRC, SREK1IP1, SRP54, SRP68, SRP9, SRPK2, SRPRA, SRPRB, SRRM1, SRRM2, SRSF1, SRSF4, SSH3, SSR1, SSRP1, ST13, STAM2, STAMBP, STAT1, STAT3, STAU1, STBD1, STEAP3, STEEP1, STIM1, STIP1, STK25, STK3, STK38, STMN1, STRAP, STUB1, STX17, STX5, STX7, SUB1, SUGT1, SULF2, SURF6, SWAP70, SYAP1, SYDE1, SYNE1, SYNJ2, SYNJ2BP, SYT11, SYT7, SYTL2, SYTL4, TAB1, TAB2, TACC1, TACC2, TAF1, TAF2, TAF3, TAF6, TAF7, TAF7L, TAGLN, TAGLN2, TANC1, TANC2, TANGO6, TAOK1, TARDBP, TARS1, TAX1BP1, TBC1D10A, TBC1D10B, TBC1D13, TBC1D15, TBC1D17, TBC1D20, TBC1D22B, TBC1D23, TBC1D2B, TBC1D8, TBCB, TBCE, TBK1, TBL2, TBL3, TC2N, TCEA1, TCF25, TCHP, TCOF1, TCP1, TDRKH, TDRP, TECR, TEFM, TES, TEX2, TEX264, TFAM, TFCP2, TFRC, TGM3, TGS1, THOC2, TIAM1, TIMM21, TIMM44, TIMM50, TIMMDC1, TIPE1, TIPRL, TJP1, TJP2, TKT, TLN1, TMA16, TMCC1, TMCC3, TMED10, TMEM109, TMEM135, TMEM87A, TMF1, TMOD3, TMPO, TMSB10, TMX1, TNIP1, TNPO1, TNRC6A, TNRC6B, TOM1L1, TOMM20, TOMM70, TOP1, TOR1AIP1, TOX4, TP53, TPD52, TPD52L2, TPI1, TPM1, TPR, TRABD, TRAFD1, TRAP1, TRAPPC10, TRAPPC8, TRAPPC9, TRIM25, TRIM32, TRIO, TRIOBP, TRIP11, TRIP13, TRIP6, TRIR, TRO, TSC2, TSG101, TTC1, TTC28, TTC3, TTC31, TTF1, TTK, TUBA1B, TUBB, TUBB2A, TUBB6, TUBGCP2, TUFM, TWF1, TXLNA, TXNDC5, TXNDC9, TXNL1, TYK2, TYMS, U2AF1, U2AF2, U2SURP, UACA, UBA1, UBAP2, UBAP2L, UBE2M, UBE2V1, UBN1, UBTF, UBXN4, UFD1, UFL1, UMPS, UNC45A, UPF1, UPF2, UPF3A, UPF3B, USO1, USP14, USP15, USP30, USP47, USP5, USP7, USP9X, UTP14A, UTP20, UTP3, VANGL2, VAPA, VAPB, VARS1, VAT1, VBP1, VCL, VCP, VCPIP1, VDAC1, VDAC2, VEZF1, VIM, VPS13A, VPS13C, VPS13D, VPS33B, WARS1, WASF2, WASHC2C, WDR11, WDR41, WDR44, WDR45, WDR5, WDR77, WFS1, WHAMM, WIPI2, WNK1, WWOX, XIAP, XPO1, XRCC5, XRCC6, XRN1, YEATS2, YEATS4, YKT6, YME1L1, YTHDF3, YWHAB, YWHAE, YWHAG, YWHAQ, YWHAZ, ZBED5, ZC3H7A, ZC3HAV1, ZCCHC17, ZFP37, ZFP64, ZMYM1, ZNF146, ZNF207, ZNF239, ZNF281, ZNF512, ZNF598, ZNF706, ZNF787, ZNHIT3, ZYX

Column: jcb_202507084_tables1.xlsx-Rab1A_SN_vs_control-Gene_Name
Genes (1748): AAAS, AAK1, AAMDC, AARS1, AASDHPPT, AATF, ABCD1, ABCD3, ABCE1, ABCF1, ABCF2, ABHD12, ABLIM1, ABR, ABT1, ACACA, ACACB, ACBD3, ACBD5, ACSL1, ACSL3, ACSL4, ACTB, ACTN4, ACTR2, ADAMTS1, ADD1, ADD2, ADD3, AFDN, AFG3L2, AGAP1, AGAP3, AGFG1, AGK, AGPAT2, AGTPBP1, AHCY, AHCYL2, AHI1, AHNAK, AHNAK2, AHSA1, AIF1L, AIFM1, AKAP1, AKAP10, AKAP12, AKAP17A, AKAP9, ALDH18A1, ALDH1L1, ALDH3A2, ALG13, ANK3, ANKHD1, ANKLE2, ANKMY2, ANKRD11, ANKRD17, ANKRD26, ANKS1A, ANO10, ANXA1, ANXA2, AP2B1, AP2S1, AP3B1, AP3D1, AP3S1, APBB1, APBB2, APC, APOL2, APOO, APOOL, ARAF, ARCN1, ARF3, ARF5, ARF6, ARFGAP1, ARFGAP2, ARFGAP3, ARFGEF2, ARFIP1, ARGLU1, ARHGAP1, ARHGAP10, ARHGAP21, ARHGAP29, ARHGAP35, ARHGAP39, ARHGEF40, ARHGEF7, ARID3B, ARL1, ARL10, ARL13B, ARL2, ARL3, ARL6IP4, ARL6IP5, ARMC10, ARMCX1, ARMCX2, ARMCX3, ARPIN, ARRB2, ASCC3, ASF1A, ASNS, ASPM, ATAD3A, ATAD3B, ATG2B, ATG3, ATP13A3, ATP1A1, ATP2A2, ATP2B4, ATP5F1A, ATP5F1B, ATP5F1C, ATP6AP2, ATP6V1A, ATP6V1H, ATPAF1, ATRX, ATXN10, ATXN2L, AUP1, AURKA, AURKAIP1, AVL9, B3GALT6, BAG2, BAG3, BAG5, BAG6, BAIAP2, BAIAP2L1, BASP1, BAX, BBX, BCAP31, BCL2L11, BCL2L13, BCR, BICD2, BLTP3A, BMP2K, BMS1, BNIP3, BNIP3L, BOP1, BPNT1, BPTF, BRAP, BRD9, BRIP1, BSDC1, BSG, BTAF1, BTF3, BUB1B, BUB3, C11orf98, C17orf75, C19orf53, C1orf198, C1orf35, C2CD2, C2CD2L, C2CD4C, C2CD5, C9orf72, CAAP1, CABIN1, CACTIN, CACYBP, CALD1, CALR, CALU, CAMSAP1, CANX, CAPRIN1, CAPZB, CARMIL1, CASP8, CAST, CBL, CBX3, CC2D1A, CCDC124, CCDC25, CCDC43, CCDC47, CCDC50, CCDC59, CCDC85C, CCDC88A, CCNT1, CCT2, CCT3, CCT4, CCT5, CCT6A, CCT7, CCT8, CD2AP, CD2BP2, CD44, CD99, CDC25C, CDC42, CDC6, CDCA3, CDK1, CDK11B, CDK12, CDK5, CDK5RAP3, CDKAL1, CDV3, CEND1, CEP170, CEP250, CEP55, CEP78, CEP85, CEP89, CERS2, CFL1, CGGBP1, CHD1, CHD4, CHD6, CHML, CHMP2B, CHMP4B, CHMP7, CHORDC1, CIAPIN1, CIP2A, CISD1, CISD2, CKAP2, CKAP4, CKAP5, CKB, CLASP1, CLASP2, CLCC1, CLIC1, CLINT1, CLMN, CLPB, CLPTM1L, CLSPN, CLTC, CNBP, CNDP2, CNKSR2, CNN2, CNN3, CNOT1, CNOT11, CNOT12, CNP, COPA, COPB1, COPB2, COPG1, COPG2, COPZ1, CORO1B, CORO1C, CORO7, CPD, CPLANE1, CPNE3, CPSF3, CPSF6, CPSF7, CPT1A, CRIPT, CRK, CRKL, CRYBG3, CSDE1, CSE1L, CSNK1E, CSNK1G1, CSNK2A2, CSRP1, CSRP2, CSTA, CSTPP1, CT45A6, CTNNA1, CTNND1, CTPS1, CTR9, CTTN, CUL3, CUL4B, CWC25, CWF19L2, CYB5B, CYB5R1, CYB5R3, CYFIP1, CYLD, DAB2IP, DAXX, DBN1, DBNL, DCD, DCTN1, DCTN4, DDRGK1, DDX10, DDX17, DDX18, DDX24, DDX27, DDX3X, DDX41, DDX42, DDX46, DDX47, DDX49, DDX5, DDX52, DDX54, DDX56, DDX6, DDX60, DEK, DENND1A, DENND4A, DENND4C, DEPDC1B, DGKE, DHCR7, DHRS7, DHRS7B, DHX15, DHX16, DHX29, DHX34, DHX38, DHX40, DIAPH1, DIAPH3, DIP2B, DIS3, DLG1, DNAJA1, DNAJA2, DNAJB1, DNAJB12, DNAJB6, DNAJC1, DNAJC12, DNAJC14, DNAJC16, DNAJC21, DNAJC25, DNAJC7, DNAJC9, DNM1L, DOCK7, DPYSL2, DPYSL3, DPYSL4, DRG1, DRG2, DSG1, DSG2, DSP, DST, DSTN, DVL1, DVL2, DVL3, DYNC1I2, DYNC2I1, DYNC2I2, EBNA1BP2, ECPAS, EDC3, EDF1, EEF1A1, EEF1B2, EEF1D, EEF1G, EEF2, EEFSEC, EFHD2, EFNB1, EFTUD2, EGFR, EGLN1, EHBP1, EHD1, EHD4, EIF1AX, EIF2A, EIF2AK3, EIF2S1, EIF2S2, EIF2S3, EIF3A, EIF3B, EIF3CL, EIF3D, EIF3G, EIF3I, EIF4A1, EIF4B, EIF4ENIF1, EIF4G1, EIF4G2, EIF4G3, EIF4H, EIF5, EIF5A, EIF5B, ELOA, ELOB, ELP1, ELP4, EMC8, EMD, EML4, ENO1, ENSA, EPB41, EPB41L2, EPB41L3, EPB41L4B, EPB41L5, EPHA2, EPN1, EPN2, EPPK1, EPRS1, EPS15, EPS15L1, EPS8L2, ERBIN, ERC1, ERC2, ERCC4, ERCC6, ERCC6L, ERICH5, ESCO2, ESF1, ESYT1, ESYT2, ETF1, ETFA, ETFB, EWSR1, EXD2, EXOC1, EXOC3, EXOC4, EXOC5, EXOSC10, EXOSC9, EZR, FAF2, FAM111A, FAM111B, FAM114A2, FAM13B, FAM161A, FAM177A1, FAM76B, FAM91A1, FANCI, FAR1, FAR2, FARP1, FARSA, FASN, FBL, FBXO4, FBXO9, FEM1B, FEN1, FERMT2, FHL1, FHOD1, FIS1, FKBP3, FKBP4, FKBP8, FLG2, FLII, FLNA, FLNB, FLNC, FLYWCH2, FMNL2, FMNL3, FNBP4, FNDC3A, FRG1, FRMD6, FSAF1, FSCN1, FTSJ3, FUNDC2, FUS, G3BP1, GABPA, GADD45GIP1, GANAB, GAPDH, GAPVD1, GART, GATAD2A, GCC1, GCC2, GCFC2, GCN1, GDAP1, GDI2, GEMIN5, GGA3, GGCT, GIGYF2, GIPC1, GMPS, GNAS, GNB1, GNL2, GNL3, GNL3L, GOLGA2, GOLGA3, GOLGA4, GOLGA5, GOLGB1, GOLPH3, GORASP2, GOSR1, GPAM, GPAT3, GPAT4, GPATCH2L, GPATCH4, GPATCH8, GPHN, GPHRB, GPN1, GPRASP2, GPSM1, GPX4, GPX8, GRIPAP1, GRK2, GRK6, GSDME, GSPT1, GSTO1, GTF2H1, GTF2H2, GTF3C1, GTF3C5, GTPBP4, GUF1, GULP1, H1-0, H1-10, H1-2, H1-3, H1-4, H1-6, H2BC11, H2BC12, HACD3, HADHA, HADHB, HAUS3, HAUS4, HAUS5, HAUS6, HBS1L, HCFC1, HDAC2, HDDC2, HDLBP, HEBP1, HELLS, HELZ, HGS, HIRA, HK1, HK2, HLA-A, HLCS, HLTF, HM13, HMGN1, HMGN2, HMMR, HMOX2, HNRNPA1, HNRNPA2B1, HNRNPA3, HNRNPC, HNRNPD, HNRNPF, HNRNPH1, HNRNPK, HNRNPM, HNRNPU, HPRT1, HRNR, HSD17B12, HSD17B4, HSDL1, HSP90AA1, HSP90AB1, HSP90B1, HSPA1B, HSPA4, HSPA4L, HSPA5, HSPA8, HSPA9, HSPB1, HSPBP1, HSPD1, HSPE1, HSPH1, HTT, IARS2, IBTK, IDH1, IDH3B, IFIT5, IFT74, IGBP1, IGF2BP2, IGF2R, IK, ILF3, IMMT, IMPDH2, INPP5F, INPP5K, INPPL1, IPO5, IPO7, IQCB1, IRAK1, IRS2, IST1, ISYNA1, ITGB1, ITPR2, ITSN2, JAK1, JMJD1C, JPH1, JPT1, JPT2, JUP, KARS1, KDM3B, KDM5A, KEAP1, KHDRBS1, KHSRP, KIAA1191, KIDINS220, KIF13B, KIF16B, KIF1C, KIF2A, KIF3A, KIF4A, KIF5B, KIF7, KLC1, KLC2, KNOP1, KNTC1, KPNA3, KPNB1, KRIT1, KRT14, KRT16, KRT17, KRT18, KRT19, KRT4, KRT5, KRT77, KRT78, KRT8, KRT80, KTN1, LANCL2, LARP1, LARP4, LARS1, LAS1L, LASP1, LATS1, LBR, LDHA, LDHB, LEMD3, LETM1, LIMCH1, LIMD1, LIMS1, LIN54, LLGL1, LMAN1, LMNA, LMNB1, LNPEP, LNPK, LONP2, LPCAT1, LRBA, LRPAP1, LRPPRC, LRRC40, LRRC47, LRRC57, LRRC59, LRRFIP1, LSG1, LSR, LTV1, LUC7L2, LUC7L3, LUZP1, LYAR, LYPLA2, LZIC, LZTFL1, MACF1, MACO1, MAD2L1, MAGED1, MAGED2, MAOA, MAOB, MAP1B, MAP3K11, MAP3K21, MAP4, MAP4K3, MAP4K4, MAP7D3, MAPRE1, MARCHF5, MARCKS, MARCKSL1, MARK2, MAST2, MAT2A, MAVS, MAZ, MB21D2, MBOAT7, MCAM, MCCC1, MCCC2, MCL1, MCM3, MCM4, MCM5, MCTP2, MDH2, MDN1, MEAK7, MED1, MED19, MED23, MED26, MED4, MFF, MFN1, MFN2, MICAL3, MICALL1, MICU1, MICU2, MIEF1, MIGA1, MLX, MOB1B, MOB3A, MOGS, MON2, MPG, MPP1, MPRIP, MPZL1, MRE11, MRPL12, MRPL20, MRPL34, MRPS12, MRTFA, MRTFB, MSH6, MSN, MSTO1, MTARC1, MTARC2, MTCL2, MTDH, MTFR1, MTFR1L, MTFR2, MTHFD2, MTMR1, MTMR6, MTNAP1, MTPAP, MTR, MTX2, MTX3, MUL1, MXRA7, MYBBP1A, MYH10, MYH9, MYL12B, MYL6, MYO10, MYO1E, MYO5A, MYO6, MYO9A, MYO9B, N4BP1, N4BP2, NAA50, NACA, NACC1, NAP1L1, NAP1L4, NASP, NAT10, NBN, NBR1, NCAPD2, NCAPG, NCAPH, NCK1, NCK2, NCOA7, NCOR1, NDC1, NDE1, NDRG1, NDUFA8, NDUFAF2, NECTIN2, NEK1, NEK4, NELFA, NELFCD, NELFE, NF1, NF2, NFKBIE, NFXL1, NHERF2, NHP2, NIBAN2, NIFK, NKAP, NKAPD1, NKIRAS2, NKTR, NME1, NME2, NMT1, NOA1, NOB1, NOC3L, NOL10, NOL7, NOLC1, NOM1, NONO, NOP16, NOP53, NOP56, NOP58, NOP9, NOPCHAP1, NOSIP, NOTCH2, NPEPPS, NPHP4, NPLOC4, NPM1, NR3C1, NRBF2, NRDE2, NSA2, NSDHL, NSFL1C, NSRP1, NSUN2, NT5C3A, NTPCR, NUAK1, NUCB2, NUCKS1, NUCLEOLIN, NUDC, NUDT5, NUFIP1, NUFIP2, NUMA1, NUMB, NUMBL, NUP107, NUP133, NUP153, NUP155, NUP214, NUP88, NUP98, NUSAP1, OCIAD1, OCIAD2, OCLN, OCRL, ODF2, OGT, ORC5, OSBPL11, OSBPL3, OSBPL6, OSBPL7, OSBPL8, OSBPL9, OXA1L, OXR1, P4HB, PA2G4, PABPC1, PABPC4, PACSIN3, PAICS, PAIP1, PAK2, PAK4, PALD1, PALLD, PAM16, PAPOLA, PARD3, PARD3B, PARP1, PBXIP1, PC, PCBP1, PCBP2, PCCA, PCCB, PCDH7, PCDH9, PCM1, PCMT1, PCNA, PCNP, PCYT1B, PDAP1, PDCD4, PDCD5, PDCD6IP, PDCL, PDCL3, PDIA3, PDIA4, PDIA6, PDK3, PDLIM1, PDLIM3, PDLIM4, PDLIM5, PDLIM7, PDS5A, PDXDC1, PDZD8, PEA15, PEBP1, PELO, PES1, PEX1, PEX11B, PEX13, PEX14, PEX16, PEX19, PEX3, PEX5, PFKM, PFKP, PFN1, PGAM1, PGAM5, PGBD3, PGK1, PGRMC2, PGS1, PHACTR4, PHB1, PHB2, PHF2, PHF6, PHF8, PHGDH, PHLDB1, PHLDB2, PHLDB3, PHTF1, PI4KA, PICALM, PIH1D1, PIK3C2A, PIK3R4, PIP4K2B, PIP4K2C, PIP5K1A, PKM, PKMYT1, PKN2, PLCB1, PLCD3, PLEC, PLEKHA1, PLEKHA5, PLEKHF2, PLIN3, PLS3, PNO1, PNPLA6, POLA1, POLD3, POLR1E, POLR1F, POLR1G, POLR2A, POLR2B, POLR2H, POR, PPA1, PPFIA1, PPFIBP1, PPIB, PPIG, PPIP5K2, PPM1G, PPME1, PPP1CB, PPP1R12C, PPP1R2, PPP2R1A, PPP2R2A, PPP2R5D, PPP6R3, PRC1, PRDM10, PRDX2, PRDX3, PRDX4, PRDX5, PRDX6, PREB, PRIM2, PRKAA1, PRKAB1, PRKAR2A, PRKCD, PRKCSH, PRKDC, PRMT1, PRMT7, PRP4K, PRPF38B, PRPF40A, PRR11, PRRC2A, PRRC2B, PRRC2C, PRSS3, PRUNE1, PRXL2A, PSMA5, PSMC2, PSMC3, PSMC5, PSMD1, PSMD12, PSMD2, PSMD3, PSMD4, PSME3, PTBP1, PTK2, PTMA, PTMS, PTPN1, PTPN11, PTPN13, PTPN14, PTPN2, PTPN23, PTPN3, PUS1, PYGB, RAB10, RAB11B, RAB11FIP1, RAB11FIP2, RAB11FIP5, RAB13, RAB14, RAB18, RAB1A, RAB1B, RAB21, RAB23, RAB27A, RAB29, RAB2B, RAB33B, RAB34, RAB35, RAB36, RAB3GAP1, RAB3GAP2, RAB5C, RAB6A, RAB6B, RAB7A, RAB8A, RABEP1, RABGAP1, RABGEF1, RABL3, RABL6, RACK1, RAD23B, RAD50, RAF1, RAI14, RALBP1, RALGAPA1, RAN, RANBP1, RANBP2, RANBP3, RANBP6, RANGAP1, RAP1GDS1, RARS1, RASAL2, RASSF2, RBBP4, RBBP6, RBFA, RBM25, RBM26, RBM33, RBM39, RBMX, RBMX2, RCC2, RCN1, RDH14, RDX, REEP4, REEP5, REPS1, REXO4, RFC1, RFC4, RHEB, RHOBTB3, RHOT1, RHOT2, RIC8A, RICTOR, RIMS4, RIOK1, RIPK2, RMDN3, RNASEL, RNF114, RNF213, ROCK1, ROCK2, RP9, RPAP2, RPAP3, RPGR, RPL10, RPL10A, RPL11, RPL12, RPL13, RPL13A, RPL14, RPL17, RPL18, RPL19, RPL21, RPL22, RPL23, RPL23A, RPL24, RPL27, RPL27A, RPL28, RPL29, RPL3, RPL31, RPL32, RPL34, RPL35, RPL35A, RPL36, RPL36A, RPL36AL, RPL37, RPL37A, RPL38, RPL5, RPL6, RPL7, RPL7A, RPL8, RPLP0, RPLP2, RPN1, RPN2, RPS10, RPS11, RPS12, RPS13, RPS14, RPS15A, RPS16, RPS17, RPS18, RPS19BP1, RPS2, RPS20, RPS21, RPS23, RPS24, RPS25, RPS26, RPS27, RPS27L, RPS28, RPS29, RPS3, RPS3A, RPS4X, RPS5, RPS6, RPS6KA1, RPS6KA3, RPS7, RPS8, RPS9, RPSA2, RRBP1, RRM2, RRP1, RRP12, RRP1B, RSBN1, RSBN1L, RTCB, RTF2, RTN1, RTN3, RTN4, RUFY1, RUFY2, RUFY3, RUVBL1, RUVBL2, S100A10, S100A11, S100A7, S100A8, S100A9, SAAL1, SACK1D, SAMHD1, SAP30BP, SAR1A, SAR1B, SARS1, SART1, SBF1, SCAF1, SCAMP1, SCARF2, SCD, SCD5, SCRIB, SCYL1, SCYL2, SDAD1, SDCBP, SEC16A, SEC22B, SEC23B, SEC23IP, SEC24A, SEC24B, SEC61B, SEC62, SEC63, SEPTIN7, SEPTIN9, SERBP1, SERPINH1, SET, SETX, SF1, SF3A1, SF3B1, SF3B2, SF3B3, SFPQ, SFSWAP, SGO2, SGPL1, SGSM3, SGTA, SH2D4A, SH3BP4, SH3GL1, SH3GLB2, SH3KBP1, SH3PXD2B, SH3RF1, SHB, SHC1, SHISA2, SHTN1, SIRT2, SKA3, SLAIN2, SLC12A2, SLC12A4, SLC12A7, SLC16A1, SLC19A1, SLC1A5, SLC25A1, SLC25A11, SLC25A13, SLC25A19, SLC25A22, SLC25A3, SLC25A46, SLC25A5, SLC27A4, SLC2A14, SLC30A1, SLC30A5, SLC30A6, SLC30A9, SLC33A1, SLC38A1, SLC3A2, SLC4A7, SLC6A15, SLC6A8, SLFN11, SLIT2, SLK, SLMAP, SLU7, SLX4, SMAD3, SMAP1, SMAP2, SMC1A, SMC2, SMC4, SMCR8, SMG7, SMIM12, SMNDC1, SNAP23, SNAP29, SNAP47, SNCA, SND1, SNRNP200, SNRPD2, SNRPD3, SNRPE, SNW1, SNX1, SNX2, SNX29, SNX3, SNX33, SNX4, SNX5, SNX6, SNX9, SOAT1, SON, SP110, SPAG1, SPAG9, SPART, SPCS2, SPDL1, SPECC1, SPICE1, SPIRE1, SPOUT1, SPTAN1, SPTBN1, SPTLC1, SRC, SREK1IP1, SRP54, SRP68, SRP72, SRP9, SRPK2, SRPRA, SRPRB, SRRM1, SRRM2, SRSF1, SRSF4, SSH3, SSR1, SSRP1, ST13, STAM2, STAMBP, STAT1, STAT3, STAU1, STBD1, STEAP3, STEEP1, STIM1, STIP1, STK3, STK38, STMN1, STOM, STRAP, STT3B, STUB1, STX17, STX5, STX7, STXBP3, STXBP4, STXBP5, SUB1, SUGP1, SUGT1, SULF2, SURF6, SWAP70, SYAP1, SYDE1, SYNJ2, SYNJ2BP, SYT11, SYT7, SYTL2, SYTL4, TAB1, TAB2, TACC1, TACC2, TAF1, TAF2, TAF3, TAF6, TAF7, TAF7L, TAGLN, TAGLN2, TANC1, TANC2, TANGO6, TAOK1, TAOK2, TAPT1, TARDBP, TARS1, TBC1D10A, TBC1D10B, TBC1D15, TBC1D17, TBC1D20, TBC1D22B, TBC1D24, TBC1D2B, TBC1D8, TBCB, TBCE, TBK1, TBL2, TBL3, TC2N, TCEA1, TCF25, TCHP, TCOF1, TCP1, TDRKH, TDRP, TECR, TEFM, TES, TEX2, TEX264, TFAM, TFCP2, TFRC, TGM3, TGS1, THOC2, TIAM1, TIMM21, TIMM44, TIMM50, TIMMDC1, TIPE1, TIPRL, TJP1, TJP2, TKT, TLN1, TMA16, TMCC1, TMCC3, TMED10, TMEM109, TMEM135, TMEM87A, TMF1, TMPO, TMSB10, TMX1, TMX4, TNIP1, TNPO1, TNRC6A, TNRC6B, TOM1L1, TOMM20, TOMM70, TOP1, TOP2B, TOR1AIP1, TOR1AIP2, TOX4, TP53, TP53BP2, TPD52, TPD52L2, TPI1, TPM1, TPR, TRABD, TRAF2, TRAP1, TRAPPC10, TRAPPC8, TRAPPC9, TRIM25, TRIM32, TRIM56, TRIO, TRIOBP, TRIP11, TRIP13, TRIP6, TRIR, TRO, TRRAP, TSC2, TTC1, TTC14, TTC28, TTC3, TTC31, TTF1, TTF2, TTK, TUB, TUBA1B, TUBB, TUBB2A, TUBB6, TUBGCP2, TUFM, TWF1, TWF2, TXLNA, TXNDC5, TXNDC9, TXNL1, TYK2, TYMS, U2AF1, U2SURP, UACA, UBA1, UBA5, UBAP2, UBAP2L, UBE2M, UBE2O, UBE2V1, UBL4A, UBN1, UBTF, UBXN4, UFD1, UFL1, UMPS, UNC45A, UPF1, UPF2, UPF3A, UPF3B, USO1, USP14, USP15, USP30, USP47, USP5, USP7, USP9X, UTP14A, UTP20, UTP3, UTRN, VAMP3, VANGL1, VANGL2, VAPA, VAPB, VARS1, VAT1, VBP1, VCL, VCP, VCPIP1, VDAC1, VDAC2, VEZF1, VEZT, VIM, VMA12, VPS13A, VPS13C, VPS13D, VPS33B, VPS45, VPS4A, VTI1B, WARS1, WASF2, WASHC2C, WDR11, WDR41, WDR44, WDR45, WDR48, WDR70, WDR77, WFS1, WIPI2, WNK1, WWOX, XIAP, XPO1, XRCC5, XRCC6, XRN1, YAP1, YARS1, YEATS2, YIF1A, YKT6, YME1L1, YTHDC2, YTHDF2, YTHDF3, YWHAB, YWHAE, YWHAG, YWHAQ, YWHAZ, ZBED5, ZBTB10, ZC3H7A, ZC3HAV1, ZCCHC17, ZFP37, ZFP64, ZKSCAN1, ZMYM1, ZNF146, ZNF207, ZNF239, ZNF281, ZNF318, ZNF512, ZNF598, ZNF622, ZNF706, ZNF787, ZNHIT3, ZYX
